Gene lists read by software from the paper's tables and supplementary files (Rummagene). Names were converted to human gene symbols, whatever the organism studied; row order is not kept.

Genes (5): NR3C2, PENK, SERPINE2, SLITRK3, TCEA1
Column: 102831.nxml-Table_1-Inflammatory_markers

Paper: PMC11995323
